Paper: PMC9388660 (part 1 of 2)
Gene lists read by software from the paper's tables and supplementary files (Rummagene). Names were converted to human gene symbols, whatever the organism studied; row order is not kept.

Column: 41531_2022_369_MOESM2_ESM.xlsx-PPI_PD_GWAS_QTL-DAERGIC_PPI_OUTPUT_GWAS_QTL_Human_proteins
Caption: Dataset 1
Genes (627): AAGAB, ABHD5, ABL1, ABL2, ABLIM1, ABLIM2, ACLY, ACTR3C, ADD2, AFF1, AFF3, AHCTF1, AIP, AKAP1, AKAP14, AKAP9, ALS2, AMPH, ANK2, ANKDD1A, ANKRD13A, ANKS1A, ANXA5, AP2B1, APAF1, APBA1, APBA2, APBA3, APBB2, APOD, AREL1, ARFGAP1, ARFIP1, ARHGAP8, ARID3B, ARIH2, ARK2C, ARMC1, ARNT, ASB16, ASB2, ASB4, ASB7, ASB8, ASCC2, ASH1L, ASNS, ATG9A, ATN1, ATP2A2, ATP2B2, ATP4A, ATP6V0A1, ATP6V0D1, ATP6V0D2, ATP6V1G2, ATXN2, ATXN2L, ATXN3L, AUP1, AURKB, B3GALNT1, BAG3, BAG4, BAG6, BAP1, BCAR1, BCL7B, BIN1, BIN3, BIRC3, BLNK, BLTP2, BLTP3B, BOD1, BOD1L1, BRINP1, CAB39L, CALB2, CALML3, CAMK2A, CAMK2B, CAMKV, CASKIN1, CASP8AP2, CBL, CBLB, CBY1, CCAR2, CCDC117, CCDC134, CCDC47, CCDC50, CCND2, CCND3, CCNE1, CCNT2, CCRL2, CD28, CDC34, CDC37, CDCA2, CDCA7, CDCA7L, CDH13, CDK19, CDK4, CDK6, CDKL3, CEP170B, CFTR, CHMP2A, CLASP2, CLCN3, CLEC16A, CLTA, CLTC, CNTN1, CNTNAP1, COBL, COBLL1, COL5A1, CPZ, CRK, CRMP1, CRYM, CSE1L, CTPS1, CTTN, CWC27, CYLD, CYRIA, CYRIB, DAB1, DBT, DCLK1, DCUN1D1, DCX, DDAH2, DDX52, DENND2D, DGUOK, DIP2B, DLST, DMTN, DMWD, DNAAF2, DNAJA2, DNAJB12, DNAJB14, DNAJB2, DNAJC13, DNM1, DNM3, DNMBP, DOCK1, DOCK3, DOCK4, DOCK5, DPH2, DPP6, DPPA4, DPY30, DPYSL2, DPYSL3, DPYSL5, DR1, DRG2, DST, DYRK1A, EDARADD, EDIL3, EDRF1, EFCAB7, EFEMP1, EFEMP2, EFS, EIF4EBP1, ELAVL4, ELL2, ELMO1, ELMO2, ELMOD1, ENDOG, ENSA, EPHA5, EPHB3, EPHB4, EPN2, EPS15, ERC2, ERRFI1, FAM169A, FAM171A2, FAM199X, FAM221A, FANCC, FANCI, FASLG, FBF1, FBXO8, FGF10, FGL2, FNBP1, FPGS, FTSJ1, FUNDC1, GAB1, GABBR1, GABBR2, GAK, GALNT10, GAS2L1, GBF1, GDI1, GFI1, GHITM, GLCCI1, GLIPR1, GMDS, GNAO1, GNAZ, GNG2, GNPDA1, GP1BA, GPANK1, GPM6A, GPM6B, GPR3, GRIA2, GRIN2A, GSAP, GSK3B, HACE1, HADHB, HAO1, HAX1, HCFC1, HCFC1R1, HCFC2, HCLS1, HDAC6, HDLBP, HEYL, HIPK1, HIPK2, HPCA, HPCAL1, HPCAL4, HPS3, HPS5, HSP90AA1, HSPA13, HSPA2, HSPA4L, HSPB1, HSPB7, HSPBP1, HSPH1, HTATIP2, HTT, IDE, IFT54, IKBKG, IL1A, IP6K1, IRF3, IRS4, JAK2, JOSD1, KANSL1, KANSL2, KANSL3, KASH5, KAT2A, KAT8, KCNAB3, KDM6A, KHDRBS1, KIAA1217, KIF14, KIF26B, KIF2C, KIFC1, KIT, KLF10, KLHL42, KLHL7, KMT2A, KMT2B, KMT2C, KPNA1, KPNA3, KPNA4, KPNA6, L1CAM, L2HGDH, LARP4, LASP1, LAT, LCP2, LIN7A, LMNA, LMNB2, LRFN1, LRRC28, LRRK2, LRWD1, LSAMP, LSM12, MAB21L1, MACF1, MAP2, MAP2K1, MAP2K3, MAP2K6, MAP2K7, MAP3K4, MAP7D2, MAPK13, MAPK3, MAPK8IP1, MAPRE1, MAPRE2, MAPRE3, MAPT, MARK1, MATN3, MAX, MBD6, MBP, MED10, MED12L, MED13, MED13L, MED15, MED17, MED18, MED19, MED22, MED26, MED27, MED28, MED29, MED30, MED31, MED7, MED8, MED9, MEMO1, MEN1, METTL21A, MEX3C, MINPP1, MPI, MPP2, MSL2, MSRB1, MYO6, MYSM1, N4BP1, NADSYN1, NAPB, NAPG, NBR1, NCALD, NCAM1, NCEH1, NCKIPSD, NCOA6, NCOA7, NDRG2, NDRG4, NEDD8, NEUROD2, NGFR, NISCH, NKD2, NMD3, NME3, NMT1, NPHS1, NPLOC4, NR3C1, NRF1, NSF, NSFL1C, NTM, NUDT22, NUFIP1, NUFIP2, NUP155, NUP93, OGDH, OSBPL1A, OTUD7B, OTULIN, PACSIN1, PARS2, PAXIP1, PBRM1, PBX2, PCBP4, PDE12, PDE2A, PDE4DIP, PDPK1, PGRMC2, PHF20, PHTF2, PIGL, PIK3C2A, PIK3C2B, PIK3CB, PIK3R2, PINK1, PKNOX1, PKNOX2, PLAA, PLN, PMM1, PMM2, PNPLA2, POLL, PPP1CC, PPP1R12A, PPP1R3F, PPP5C, PRCC, PRKACA, PRKAR1A, PRKAR2A, PRKAR2B, PRKCA, PROM1, PSMC3, PTGR2, PTHLH, PTPN11, PTPN12, PTPN3, PTPN6, PTPN9, PXDC1, QRICH1, QSER1, RAB29, RAB3A, RAB5B, RAB6A, RAB6B, RARA, RBKS, RBM4B, REL, RELN, REM1, RFT1, RIMS1, RIOK3, RIT1, RIT2, RNASEL, RNF114, RNF123, RNF169, RNF19A, RNGTT, RPE, RPS19BP1, RRAD, RRAS, RUVBL1, SAMD4A, SATB1, SEC24C, SEPHS1, SEPSECS, SESN2, SETD1B, SF3A2, SFRP4, SGCA, SGK1, SGTA, SH2B1, SH2D4A, SH3GL2, SHANK1, SHC1, SIAH2, SKAP2, SLC12A5, SLC18A2, SLC38A6, SLC41A1, SLC6A4, SMARCD1, SMARCD2, SMARCD3, SMCO3, SMURF2, SNAP25, SNAP91, SNAPC1, SNCA, SNCB, SNX32, SOD1, SOS2, SPAG5, SPATA17, SPCS1, SPEN, SPP1, SPPL2A, SRCIN1, SREBF1, SSBP2, SSBP3, SSBP4, SSH1, ST13, STAM, STAM2, STAMBP, STIP1, STOM, STRADA, STRADB, STX17, STX1A, STX1B, STXBP1, SUPT5H, SYN1, SYN2, SYNJ2BP, SYP, SYT1, SYT11, SYT17, SYT4, TADA2A, TANGO2, TCAP, TDG, TEN1, THAP2, TIFA, TINF2, TIRAP, TMEM68, TNIP2, TOLLIP, TOM1L2, TOP2B, TRIM2, TRPC6, TSG101, TTC21B, TUBA1A, TUBA1B, TUBB, TUBB4B, TXLNG, UBAP1, UBASH3B, UBE2D1, UBE2G2, UBE2I, UBE2L6, UBE2T, UBE2V2, UBE3C, UBE3D, UBL7, UBQLN1, UBTD2, UCHL1, USF2, USP19, USP21, USP24, USP27X, USP28, USP37, USP4, USP46, USP8, UTP14A, VAMP4, VAMP5, VAV1, VAV3, VMA21, VPS13B, VPS13C, VPS16, VSNL1, WAS, WDHD1, WDR19, WDR37, WDR6, WDR76, WDR82, WNK1, WRNIP1, WSB1, YLPM1, YOD1, YWHAE, ZBTB17, ZBTB38, ZBTB4, ZBTB8A, ZFP36L2, ZFP41, ZNF281, ZNF282, ZNF398, ZNF668, ZNHIT3, ZSCAN26, ZXDC, ZYX

Column: 41531_2022_369_MOESM2_ESM.xlsx-PPI_BAC-TRAP-PPI_output_for_BAC_TRAP_human_protein_names
Caption: Dataset 1
Genes (504): ABCB1, ACTA1, ACTR1A, ACTR1B, ADRB2, AGAP2, AGTR2, AHCYL1, AHCYL2, AHNAK, AIG1, ANKHD1, ANKRD17, ANKRD52, ANP32A, ANXA2, APLF, APLP2, APOBEC1, APPL1, AR, AREL1, ARHGEF11, ARHGEF7, ARID4B, ARID5B, ARPC1B, ARRB2, ASF1A, ASPSCR1, ATF3, ATG9A, ATXN3L, AXL, BAD, BAIAP2L1, BAK1, BAX, BCAP31, BCL11B, BCL6, BCR, BECN1, BICD1, BID, BMF, BNIP3, BRAF, BRD2, BRMS1, BRMS1L, BTBD9, CABLES2, CALM1, CAMK2G, CAP1, CARM1, CASR, CBX3, CBX5, CCDC6, CCL5, CCNG1, CCNT2, CCR5, CD38, CD72, CD84, CD9, CDC25B, CDC42BPB, CDK11A, CDK15, CDK2AP1, CDYL, CEBPG, CFL1, CHAF1B, CHD4, CHD5, CIRBP, CIRSR, CITED1, CKAP5, CKM, CLIP1, CLK3, CLU, CPSF6, CREBBP, CRTC2, CSF1R, CSF2RB, CSF3R, CTBP1, CTBP2, CXXC1, CYTH1, CYTH3, DBT, DCTN1, DCX, DDIT4, DDX41, DERL1, DHFR, DIO2, DLAT, DLST, DMWD, DNAJC5, DNM3, DNMT1, DNMT3A, DNMT3L, DNTTIP1, DOC2A, DPF2, DPPA4, DUSP23, DUSP4, DUSP6, DYNC1I2, DYNC1LI1, DYNC1LI2, E2F1, ECD, EDC3, EPHB1, EPHB3, ETS1, FANK1, FAU, FILIP1, FKBP6, FLNA, FLNB, FLT1, FLT4, FOXA1, FOXO4, FRS2, FTL, FYN, GAB2, GADD45GIP1, GANAB, GATAD1, GATAD2A, GATAD2B, GORAB, GRIA2, GRN, GSE1, GTF2I, GZMK, HAP1, HCK, HCLS1, HDAC5, HELLS, HJURP, HLA-DMB, HMG20A, HMG20B, HNRNPK, HOXB7, HRAS, HRK, HSF2, HSP90AA1, HSPA2, HSPB1, HSPBP1, HTT, ICAM1, ID1, ID3, IFIT2, IFIT3, IFNAR2, IFNGR1, IGF1R, IKZF1, IL2RB, IL4R, IMPA1, ING2, INPP5D, INPPL1, IPCEF1, IPO4, IRF1, IRF4, IRF5, IRF9, IRS1, IRS2, ITGB1, ITGB2, KAT2A, KAT5, KAT7, KCNB1, KCNG4, KCTD10, KCTD9, KDM2B, KDM5A, KDM5B, KIAA1549, KIF20A, KIF23, KIT, KLF4, KLF5, KMT2A, LAPTM5, LCK, LGALS1, LGALS3, LIG4, LIMK1, LNX2, LRPAP1, LSM10, LSM7, LTB, LY9, LYL1, LYN, MAFB, MAGEB18, MAGI3, MAP1B, MAP2K1, MAP2K2, MAP3K8, MAP4K4, MAPK10, MAPK6, MARK2, MARK3, MARK4, MBD2, MBD3, MBD4, MBP, MCM4, MCM6, MCMBP, MECP2, MEN1, MET, MIER1, MKI67, MLLT3, MPRIP, MSN, MTA3, MTBP, MYH9, MYOCD, MZT2B, NCBP2, NCF1, NCF4, NCKAP1, NCKIPSD, NCOA4, NCOA6, NCOR1, NCOR2, NDE1, NDEL1, NECAB2, NEUROD2, NFKB1, NFKBIA, NFKBIE, NHERF1, NHERF2, NOLC1, NOSTRIN, NR0B1, NR0B2, NR1H4, NR2C2, NR2E1, NR2F2, NR2F6, NTRK1, NUPR1, OCRL, OGDH, PADI4, PAFAH1B2, PAFAH1B3, PAK6, PALLD, PAQR3, PARD3, PAX6, PBK, PBX3, PDE4D, PDHA1, PDHB, PDHX, PDZK1, PFKFB2, PGLYRP1, PHB2, PHF12, PHF21A, PHF8, PHKA1, PHKA2, PHKG2, PHLPP1, PI4KB, PIK3AP1, PIK3CA, PIK3CG, PIK3R1, PIK3R5, PIR, PKD2, PKD2L1, PLA2G4A, PLSCR1, PLXNB1, PLXNB2, PODXL, PPL, PPM1B, PPP1R12A, PPP1R15A, PPP1R1A, PPP6R1, PRKCD, PRKD1, PRMT5, PTGFRN, PTOV1, PTPN3, PTPN6, PTPRA, PTPRB, PTPRC, PWWP2A, RAD9A, RAF1, RALBP1, RALGDS, RASA1, RASSF2, RASSF4, RASSF5, RASSF6, RBBP4, RCAN3, RCOR3, RELN, RERE, RHOA, RIN1, RMDN3, RNF123, RNF14, RNF146, RPLP2, RPS11, RPS12, RPS13, RPS14, RPS15A, RPS16, RPS19, RPS2, RPS21, RPS23, RPS26, RPS5, RPS6, RPS7, RPS8, RRAD, RREB1, RRM2B, RTKN, RUNX1, RUNX1T1, RUNX2, RUVBL2, RYBP, S100A1, S100A10, S100A11, S100A6, S100B, SAP130, SAP30, SET, SETD6, SGK1, SH2B2, SH2D1A, SHCBP1, SIN3A, SIN3B, SIRT3, SLA2, SLAMF1, SLC12A2, SLC9A5, SMAD7, SMARCD3, SND1, SOCS1, SORBS1, SORBS2, SP3, SPI1, SPN, SPOP, SPRY1, SPRY2, SPRY4, SPTBN2, STAT3, STX8, STXBP2, SUDS3, SUPT16H, SUPT20H, SUPT4H1, SUPT5H, TADA1, TAF1B, TAF1C, TAF1D, TAF6, TAF6L, TAF9B, TAL1, TCOF1, TESK1, TGFB3, TGIF1, THAP7, THOC2, TIMP3, TLE1, TNIP1, TNNC1, TNNI1, TNNI3, TNRC18, TOB1, TOM1, TOP2A, TRIM28, TSC2, TUBA1B, TUBGCP2, TUBGCP3, TUBGCP4, TUBGCP6, TXNIP, TYSND1, UBAC1, UBD, UBXN2A, UBXN2B, UBXN6, UHRF2, UNC13B, USP12, USP33, USP9X, VAMP4, VAMP8, VAV1, VAV3, VCAM1, VEGFA, VEGFB, VIM, VLDLR, VTI1A, WDR48, WDR5, WIPF2, WSB1, WSB2, YWHAB, YWHAZ, ZBTB16, ZBTB2, ZMYM2, ZMYM3, ZNF217, ZNRF2

Column: 41531_2022_369_MOESM2_ESM.xlsx-Overlap_PPI_BACTRAP_and_PD_GWAS-DAERGIC_PPI_OUTPUT_GWAS_QTL_Human_proteins_overlap_with_PPI_output_for_BAC_TRAP_human_protein_names
Caption: Dataset 1
Genes (42): AREL1, ATG9A, ATXN3L, CCNT2, DBT, DCX, DLST, DMWD, DNM3, DPPA4, EPHB3, GRIA2, HCLS1, HSP90AA1, HSPA2, HSPB1, HSPBP1, HTT, KAT2A, KIT, KMT2A, MAP2K1, MBP, MEN1, NCKIPSD, NCOA6, NEUROD2, OGDH, PPP1R12A, PTPN3, PTPN6, RELN, RNF123, RRAD, SGK1, SMARCD3, SUPT5H, TUBA1B, VAMP4, VAV1, VAV3, WSB1

Column: 41531_2022_369_MOESM2_ESM.xlsx-PGC-1a_OE-McMeekin2021-Down_-_2_fold_-_protein_coding
Caption: Dataset 1
Genes (2280): A1BG, A4GALT, AASS, ABCA12, ABCB6, ABCC6, ABLIM3, ABRACL, ABRAXAS1, ABTB3, ACE, ACER2, ACHE, ACOT12, ACP3, ACTA2, ACTG2, ACVR1C, ACVR2B, ADAM12, ADAM19, ADAM23, ADAM29, ADAMTS1, ADAMTS10, ADAMTS17, ADAMTS19, ADAMTS5, ADAMTS6, ADCY3, ADCY7, ADD2, ADGRB3, ADGRE5, ADGRL1, ADH6, ADM2, ADORA2A, ADORA2B, ADRA1A, ADRA2A, ADRA2C, AEBP1, AFAP1L2, AFF3, AFMID, AGAP1, AGBL1, AGBL3, AGMO, AGPAT4, AGRN, AGT, AGTR2, AHI1, AHNAK, AJAP1, AJUBA, AK5, AK8, AKAP4, AKAP5, AKNA, AKR1B10, AKR1C1, AKR1C2, AKR1C3, AKT3, ALCAM, ALDH1A2, ALDH1L2, ALLC, ALPK1, ALX1, AMER3, AMIGO2, AMOTL1, AMPD2, ANG, ANGPT2, ANGPTL2, ANK2, ANK3, ANKRD13B, ANKRD22, ANKRD37, ANKRD44, ANKRD65, ANKS6, ANPEP, ANXA2, AOX1, AP4M1, APBA1, APBA2, APCDD1, APEX2, APH1B, APLF, APLNR, APOL1, APOL6, AQP1, AQP10, AQP3, ARAP2, ARG2, ARHGAP28, ARHGAP33, ARHGAP9, ARHGDIA, ARHGDIG, ARHGEF25, ARHGEF26, ARHGEF37, ARID3A, ARID4A, ARID5A, ARID5B, ARK2C, ARL10, ARL15, ARL4C, ARMC3, ARMC9, ARMCX2, ARMCX4, ARMCX6, ARPP21, ARRDC3, ARRDC4, ART4, ARVCF, ASB11, ASB9, ASIC1, ASIC4, ASPG, ASPRV1, ATF5, ATF7IP, ATF7IP2, ATP11C, ATP13A2, ATP1B2, ATP2C1, ATP6V1G2, ATP8A2, ATP9A, AXIN2, B3GALT1, B3GALT2, B3GAT1, B3GNT2, B3GNT3, B3GNT4, B3GNT7, B3GNT9, B4GALNT4, B4GALT1, B4GALT4, BAALC, BACH2, BAHCC1, BAIAP2, BAMBI, BASP1, BAZ1A, BBC3, BBX, BCAS4, BCAT1, BCL2, BCL2L11, BCL9L, BEGAIN, BEND3, BEND4, BET1, BEX4, BHLHE41, BICDL1, BID, BLK, BLOC1S3, BMF, BMP6, BMP7, BMP8B, BNIP3L, BOC, BPGM, BRD3, BRD3OS, BRINP2, BRME1, BST2, BTBD19, BTG1, BTG3, BTN2A2, BTN3A1, BTN3A2, BTN3A3, C11orf87, C11orf96, C14orf180, C17orf100, C17orf67, C19orf38, C1QL3, C1QL4, C1QTNF1, C1QTNF2, C1orf198, C1orf21, C1orf226, C21orf91, C2CD2L, C2CD4C, C2orf66, C3AR1, C3orf70, C5, C6, C6orf118, C7, C8orf88, C9orf72, CA10, CABCOCO1, CABLES1, CABYR, CACNA1B, CACNA1D, CACNA2D1, CACNB1, CACNB2, CACNB3, CACNG4, CADM1, CADM3, CALB1, CALCA, CALCOCO1, CALCRL, CALD1, CALHM5, CALML4, CAMK1, CAMK1D, CAMK1G, CAMK2A, CAMK2D, CAMKV, CAMSAP3, CAND2, CAP2, CAPN12, CAPN13, CAPN6, CAPNS2, CAPS, CASP6, CASQ1, CATSPER1, CATSPERD, CATSPERT, CAV1, CAVIN4, CBFA2T3, CBLB, CBLN1, CBLN2, CBS, CBX2, CBX6, CBX8, CCDC102A, CCDC102B, CCDC112, CCDC116, CCDC136, CCDC141, CCDC154, CCDC158, CCDC160, CCDC169, CCDC190, CCDC192, CCDC24, CCDC71L, CCDC74A, CCDC74B, CCDC80, CCDC88C, CCIN, CCNB3, CCND1, CCNG2, CCNP, CCP110, CD200, CD226, CD24, CD248, CD300E, CD72, CDC50B, CDCA7L, CDH11, CDH18, CDH24, CDH8, CDK2AP1, CDK5R1, CDKN1C, CEACAM19, CEBPA, CELF2, CELF3, CELF4, CELF5, CELSR1, CELSR2, CELSR3, CENATAC, CENPV, CEP126, CEP162, CEP19, CEP250, CERCAM, CERKL, CERS1, CERS3, CERS4, CERS5, CFAP107, CFAP161, CFAP210, CFAP44, CFAP54, CFAP58, CFAP61, CFAP90, CFAP91, CFAP96, CFHR3, CGREF1, CHAC1, CHD3, CHGB, CHIC2, CHL1, CHN1, CHRDL1, CHRM2, CHRM5, CHRNA3, CHRNA9, CHRNB4, CHST15, CHST3, CIBAR2, CILP, CILP2, CIMAP1B, CIMIP6, CITED2, CLDN11, CLDN18, CLDN4, CLEC4F, CLGN, CLIC2, CLIP2, CLIP3, CLMN, CLVS1, CLVS2, CMIP, CMKLR1, CMKLR2, CMTM1, CNIH2, CNIH3, CNKSR2, CNKSR3, CNN1, CNN2, CNN3, CNOT6, CNP, CNPY4, CNR1, CNTN1, CNTN3, CNTN4, CNTN5, CNTN6, CNTNAP1, CNTNAP4, CNTNAP5, CNTRL, COCH, COG5, COL13A1, COL14A1, COL16A1, COL18A1, COL19A1, COL1A1, COL1A2, COL3A1, COL4A1, COL5A1, COL6A2, COL6A3, COL6A6, COL7A1, COL8A2, COL9A1, COL9A2, COLEC11, COLGALT2, CORIN, CORO1A, COX7A1, CPE, CPEB1, CPED1, CPNE2, CPNE7, CPNE8, CPXM1, CRABP2, CRACD, CRB1, CREB3L1, CREB3L2, CREB3L4, CREB5, CRIPT, CRISPLD1, CROT, CRYAB, CRYBB1, CSMD2, CSNK1E, CSRNP3, CST6, CTHRC1, CTNNA2, CTNNBIP1, CTPS2, CTSS, CTSV, CTXN1, CUBN, CUX2, CUZD1, CXCR4, CYB561, CYBB, CYBC1, CYBRD1, CYLD, CYP27C1, CYS1, CYSLTR2, CYTL1, DAB1, DACT1, DAPK1, DAPK2, DBH, DBNDD1, DCAF12L2, DCC, DCDC1, DCLK1, DCN, DDAH2, DDC, DDIT4, DENND2A, DEPDC7, DEPTOR, DGKA, DGKB, DGKI, DGKK, DGKQ, DHX40, DIABLO, DIAPH2, DIRAS2, DKK1, DKK3, DKKL1, DLG4, DLK1, DLL3, DMGDH, DMRTA2, DNAAF3, DNAH3, DNAH9, DNAJA1, DNAJB5, DNAJC12, DNALI1, DNASE2, DNMT3B, DOC2B, DOCK10, DOCK6, DOCK7, DOCK9, DOK1, DOK4, DOP1A, DOP1B, DORIP1, DPP7, DPT, DPY19L3, DPYSL2, DPYSL3, DPYSL4, DPYSL5, DRGX, DSCAM, DSEL, DTNA, DTX1, DTX4, DUOX1, DUOXA1, DUSP10, DUSP16, DUSP26, DUSP4, DUSP8, DVL2, DYNC1I1, DYNLT2, DYRK1B, DYRK3, DYRK4, DZIP1L, EBF1, EDN1, EDNRA, EFCAB6, EFCAB7, EFNA3, EFNA5, EFNB2, EFS, EGFR, EGR2, EHBP1L1, EHD2, EHMT2, EID2B, EID3, ELAPOR2, ELAVL2, ELAVL4, ELK3, ELL3, ELMO1, ELOVL2, EMCN, EMID1, EMILIN2, EMILIN3, EML1, EMP1, EMP2, ENC1, ENDOD1, ENG, ENHO, ENKUR, ENOX1, ENPP2, ENPP6, ENTPD1, EPHA1, EPHB1, EPHB2, ERCC5, ERFE, ERG, ERICH3, ERP27, ERV3-1, ESR2, ESYT1, ETS2, EVA1A, EVL, EVX2, EXO5, EXOSC5, EXPH5, EYA1, EYS, EZHIP, F11R, F2R, F2RL1, F2RL2, FABP5, FAIM2, FAM107B, FAM110A, FAM111A, FAM114A1, FAM117B, FAM124A, FAM124B, FAM131B, FAM149A, FAM161A, FAM163A, FAM163B, FAM171A2, FAM171B, FAM174B, FAM184B, FAM20C, FAM216B, FAM217B, FAM220A, FAM227A, FAM228B, FAM241A, FAM24B, FAM47E, FAM53A, FAM76B, FAM89A, FAM89B, FAM8A1, FASN, FAT3, FBLL1, FBLN1, FBLN2, FBXL13, FBXL16, FBXL2, FBXL20, FBXL4, FBXL7, FBXO15, FBXO16, FBXO17, FBXO32, FBXO36, FBXO6, FBXW12, FCGR1A, FCHO2, FCMR, FEV, FGF1, FGF14, FGF19, FGFBP3, FGFR1, FGFR4, FGL1, FHL1, FHL3, FIBIN, FICD, FIGN, FILIP1L, FJX1, FKBP1B, FKBP7, FLCN, FLI1, FLNA, FLRT3, FMN2, FMNL2, FMNL3, FNDC11, FNIP2, FOSB, FOXI3, FOXO3, FOXO4, FOXRED2, FPGT-TNNI3K, FRAS1, FREM1, FRMD4A, FRMD4B, FRRS1L, FRY, FSD1, FSIP1, FST, FSTL3, FSTL5, FTL, FURIN, FUT8, FUT9, FXYD6, FYN, FZD2, FZD3, FZD7, G6PC2, GAB3, GABBR1, GABRB3, GABRE, GABRQ, GAL, GAL3ST2, GAL3ST3, GAL3ST4, GALNT12, GALNT14, GALNT4, GAP43, GAREM1, GAREM2, GAS7, GASK1A, GATA2, GATM, GBP1, GBP3, GBP4, GBP5, GBP7, GCNT2, GDF11, GDF7, GDNF, GDPD3, GDPD5, GFPT1, GFRA1, GFRA2, GIMAP2, GIPC3, GJA1, GJB3, GJC1, GJC2, GJD2, GLB1L2, GLCCI1, GLI1, GLI2, GLI3, GLIPR1L1, GLIPR2, GLMP, GLRA3, GLT1D1, GLT8D2, GMIP, GNAO1, GNAQ, GNB3, GNB4, GNG2, GNG4, GNGT1, GNMT, GOLGA6L7, GORAB, GPAM, GPBAR1, GPC3, GPC5, GPM6B, GPR137B, GPR137C, GPR153, GPR173, GPR176, GPR22, GPR27, GPR62, GPR83, GPR85, GPR88, GPRASP1, GPRASP3, GPRIN1, GPRIN2, GRAMD1C, GRB10, GREB1, GREM2, GRIA2, GRIA4, GRID1, GRID2IP, GRIK2, GRIN1, GRIN2A, GRIP1, GRK3, GRK5, GRM2, GRM6, GRM7, GRN, GRPR, GSDMB, GUCA1A, GUCY1A1, GYG2, H1-0, H1-10, H1-2, H1-3, H1-4, H2AC11, H2AC13, H2AC6, H2AC8, H2BC11, H2BC12, H2BC15, H2BC18, H2BC26, H2BC5, H2BC9, H3-3A, H3-3B, H3C10, H3C12, H3C13, H3C6, H4C11, H4C12, H4C16, H4C2, H4C4, H4C5, H4C8, H4C9, HAND1, HAPLN3, HBP1, HCFC1R1, HCN4, HDAC10, HDAC5, HDAC9, HDIP1, HDX, HEATR4, HECA, HELB, HELZ2, HEPHL1, HERC5, HES2, HES4, HEY1, HGFAC, HHEX, HHIPL1, HHIPL2, HIC1, HIF3A, HIP1, HIVEP3, HK2, HLF, HLX, HMGA1, HNF4G, HOXC4, HOXC9, HPS1, HPSE2, HPX, HRH1, HRK, HS3ST2, HS3ST3B1, HS3ST5, HSD11B1L, HSDL1, HSF4, HSPA1A, HSPA1B, HSPA2, HSPA6, HSPB1, HSPB6, HTR1E, HTR2B, HTR2C, HTR6, HTR7, HUNK, HVCN1, HYAL2, IDUA, IER2, IER5, IFI44, IFI44L, IFIT2, IFIT5, IFITM2, IFITM3, IGDCC3, IGF1R, IGFBP3, IGFBP5, IGFBPL1, IGSF1, IGSF11, IGSF8, IGSF9, IKZF2, IL11, IL12A, IL13RA2, IL20RA, IL2RB, IL31RA, IL33, IL4R, IL6R, IL7, IMPG2, INAFM2, INAVA, ING4, INHBA, INHBE, INKA1, INSM2, INTS6L, INTU, IP6K3, IQCN, IQGAP2, IQUB, IRAG1, IRAG2, IRAK2, IRAK4, IRF6, IRX5, ISG20, ISL2, ISLR, ISLR2, ITGA11, ITGA4, ITGA7, ITGA9, ITGB5, ITIH4, ITIH5, ITM2C, ITPRIPL1, JAG1, JAM3, JDP2, JMJD7-PLA2G4B, JPH3, JPH4, JPT1, JSRP1, JUN, JUND, JUP, KCNA3, KCNB1, KCND1, KCNH6, KCNH8, KCNJ10, KCNJ2, KCNJ3, KCNJ8, KCNJ9, KCNK10, KCNK15, KCNK6, KCNN3, KCNQ2, KCNQ3, KCNT2, KCNV2, KCTD15, KCTD20, KDELR3, KDM1B, KDM5B, KDR, KHDC1, KHK, KIAA0408, KIAA0930, KIAA1549, KIAA1614, KIAA1755, KIAA1958, KIF13A, KIF17, KIF26A, KIF26B, KIRREL1, KITLG, KLF13, KLF16, KLF2, KLF3, KLF5, KLF6, KLF7, KLHDC7B, KLHDC8B, KLHL13, KLHL14, KLHL17, KLHL24, KLHL29, KLHL35, KLHL5, KNDC1, KNG1, KRT15, KRT19, KRTAP5-1, KRTCAP3, KSR2, L3MBTL1, L3MBTL3, L3MBTL4, LAMB4, LAMC2, LAMP5, LARGE2, LASP1NB, LCA5, LDAF1, LDB3, LDLRAD3, LECT2, LEF1, LENG9, LEPR, LFNG, LGALS9, LGI1, LGMN, LGR5, LHFPL4, LIF, LIMD2, LIN28B, LIN37, LIN7A, LINGO2, LINGO4, LIPA, LIPG, LITAF, LLGL1, LMNTD1, LMOD1, LNP1, LOX, LOXL4, LPAR1, LPAR2, LPCAT1, LPIN2, LRFN2, LRP1, LRP10, LRP2BP, LRP3, LRP8, LRRC10B, LRRC15, LRRC17, LRRC2, LRRC3, LRRC37A3, LRRC37B, LRRC4B, LRRC4C, LRRC61, LRRC63, LRRC71, LRRC75B, LRRIQ1, LRRK1, LRRN3, LRRTM2, LRRTM4, LTBP2, LTK, LUM, LURAP1L, LUZP2, LYG2, LYL1, LYPD1, LYPD6, LYPD6B, LZTFL1, LZTS1, LZTS2, LZTS3, M1AP, MAB21L2, MAFF, MAFG, MAGEC2, MAGEE1, MALL, MAML1, MAML2, MAML3, MAMLD1, MAN1A1, MAN1C1, MAN2B1, MANEAL, MAP2, MAP3K1, MAP3K7CL, MAP4K4, MAP6, MAPK10, MAPK12, MAPK15, MAPK4, MARCHF10, MARCHF11, MARCHF4, MARCHF8, MARCKS, MARVELD1, MATCAP2, MAZ, MB21D2, MBL2, MBNL3, MBOAT4, MBTD1, MCHR1, MCM7, MCRIP1, MCTP2, MDFI, MDK, MED30, MEGF10, MEGF9, MEIS1, MEIS3, MELTF, MERTK, MEX3A, MEX3B, MEX3C, MEX3D, MFAP2, MFAP3L, MFAP4, MFGE8, MGAT2, MGAT3, MGAT4C, MGAT5B, MGP, MGST1, MICAL2, MIER2, MIIP, MINAR1, MINAR2, MIOX, MKNK2, MLLT11, MLPH, MMP1, MMP10, MMP11, MMP14, MMP16, MMP19, MMP2, MMP3, MN1, MOB3A, MOB3B, MORC4, MORN3, MOSPD2, MOV10, MOV10L1, MOXD1, MPIG6B, MPP3, MPPED1, MPZ, MPZL1, MRAS, MRGPRX3, MROH2B, MSC, MST1R, MUC1, MVB12B, MVP, MXD1, MXD4, MYB, MYC, MYCL, MYCN, MYCT1, MYD88, MYEOV, MYLK, MYO10, MYO18B, MYO1B, MYO1D, MYO1E, MYO1G, MYO3B, MYO7A, MYOZ1, MYOZ2, MYT1, MYT1L, N4BP2L1, NAB1, NANOS1, NANOS3, NAP1L3, NAP1L5, NAT1, NBL1, NBPF9, NCALD, NCAM1, NCAM2, NCAN, NCF2, NCK2, NDP, NDST3, NECAB1, NECAB2, NECTIN4, NEDD4, NEDD4L, NEGR1, NEIL2, NEK11, NEK5, NELL1, NEO1, NES, NEUROD1, NEXMIF, NEXN, NFATC4, NFIL3, NFRKB, NHLRC4, NHSL2, NIPAL4, NKAIN1, NKD1, NLGN2, NLGN3, NLRP1, NME3, NME4, NME7, NNAT, NNMT, NOPCHAP1, NOS2, NOTCH1, NOTCH3, NOX3, NOX4, NOXRED1, NPAS4, NPDC1, NPEPL1, NPFFR1, NPHP3, NPM2, NPNT, NPR2, NPTXR, NPY, NPY1R, NPY2R, NR0B1, NR2C2AP, NR2F1, NR2F2, NR4A1, NRARP, NRAS, NRCAM, NREP, NRG1, NRG3, NRM, NRP2, NRROS, NRSN1, NRXN1, NSG2, NT5C1A, NT5DC2, NTM, NTNG1, NTRK1, NTS, NUDT11, NUDT18, NUMBL, NUPR1, NUTM2G, NXPH2, NYAP2, OAS1, OAS3, OCIAD2, OCM, OGFRL1, OLFM2, OLFM3, OLFML2B, OLFML3, OPRD1, OPRM1, OR2B6, ORAI2, ORAI3, ORMDL3, OSBPL5, OTUD1, OTULINL, OXCT2, OXTR, P2RX7, P2RY14, P2RY6, P3H3, P4HA3, PABPC1L, PACC1, PACRG, PAG1, PAK3, PAK5, PALD1, PALM, PANX1, PANX2, PAPPA, PAPPA2, PARP8, PAWR, PBX2, PBXIP1, PCBP4, PCDH1, PCDH10, PCDH17, PCDH18, PCDH8, PCDH9, PCDHA1, PCDHA13, PCDHA2, PCDHA3, PCDHA4, PCDHA5, PCDHA6, PCDHA7, PCDHA9, PCDHAC2, PCDHB10, PCDHB12, PCDHB14, PCDHB15, PCDHB16, PCDHB2, PCDHB3, PCDHB4, PCDHB5, PCDHB6, PCDHB7, PCDHB8, PCDHGA1, PCDHGA10, PCDHGA11, PCDHGA12, PCDHGA2, PCDHGA3, PCDHGA4, PCDHGA6, PCDHGA7, PCDHGA8, PCDHGA9, PCDHGB3, PCDHGB4, PCDHGB6, PCDHGB7, PCDHGC3, PCDHGC4, PCDHGC5, PCYT1B, PDCD4, PDE1A, PDE3A, PDE3B, PDE4B, PDE6A, PDE6C, PDE7A, PDE7B, PDGFA, PDGFRA, PDGFRB, PDIA2, PDLIM2, PDZD7, PDZRN4, PEAR1, PEG10, PEG3, PELI1, PFKFB3, PFKFB4, PGAP1, PGF, PGGHG, PGM2L1, PHF2, PHF21A, PHF21B, PHF23, PHF24, PHGDH, PHIP, PHLPP1, PHOX2B, PHYHIPL, PID1, PIERCE2, PIEZO1, PIGBOS1, PIK3IP1, PIK3R3, PIP4K2B, PIP5KL1, PIR, PIWIL1, PIWIL4, PKD1L1, PKDCC, PKHD1, PKIA, PKP2, PLA2G15, PLA2G4B, PLA2G4C, PLAC8L1, PLAGL1, PLAT, PLAU, PLAUR, PLCB2, PLCB4, PLCXD2, PLD2, PLD5, PLD6, PLEKHA4, PLEKHA5, PLEKHB1, PLEKHG1, PLEKHG2, PLEKHG4, PLEKHG4B, PLEKHG5, PLEKHH3, PLEKHM1, PLEKHM3, PLEKHO2, PLK2, PLN, PLOD1, PLP1, PLPP2, PLPP3, PLPP5, PLPPR2, PLPPR3, PLPPR5, PLTP, PLXNA2, PLXNA3, PLXNB1, PLXNB2, PLXNB3, PLXND1, PMEPA1, PMP22, PNCK, PNMA2, PNMA6A, PNRC1, PODN, PODNL1, PODXL2, POFUT3, POFUT4, POLB, POLR2F, POU6F1, PPARGC1B, PPEF1, PPM1N, PPP1R15A, PPP1R3B, PPP2R2B, PPP2R3A, PPP2R5B, PRAG1, PRDM8, PRELID3A, PRICKLE1, PRIMA1, PRKD2, PRKD3, PRLHR, PROC, PROCR, PRPH, PRPS2, PRR16, PRR18, PRR19, PRR29, PRR36, PRR5, PRR5L, PRRC2B, PRRG1, PRRT2, PRRT4, PRRX2, PRSS23, PRSS3, PRSS35, PRTG, PRX, PRXL2B, PSD2, PSTPIP1, PTBP2, PTCH1, PTCH2, PTCHD1, PTCHD4, PTER, PTGER1, PTGER2, PTGER3, PTGIR, PTGIS, PTGS1, PTH2R, PTK6, PTK7, PTN, PTPN13, PTPN21, PTPRD, PTPRJ, PTPRK, PTPRM, PTPRO, PTPRR, PTPRS, PTX3, PURG, PVRIG, PWWP2B, PXDC1, PXDN, PXDNL, PXYLP1, PYCARD, PYCR1, PYROXD2, QPRT, QTMAN, RAB25, RAB27B, RAB29, RAB39A, RAB39B, RAB3D, RAB3IL1, RAB43, RAB7B, RABAC1, RAC3, RAD21L1, RADIL, RALGDS, RAMP2, RAMP3, RAP2B, RARG, RARRES1, RASA2, RASA4, RASA4B, RASGRP1, RASGRP4, RASL11B, RASSF2, RASSF9, RAX, RBFOX2, RBMXL1, RCBTB1, RCC2, RCN1, RCOR2, RD3, RDH5, REEP1, RELN, REM2, RENBP, RERG, RETREG3, RFNG, RFX2, RFX3, RFX7, RGMA, RGMB, RGS11, RGS13, RGS16, RGS2, RGS9, RHEBL1, RHOB, RHOBTB1, RHOU, RIIAD1, RILPL2, RIMBP2, RIMS1, RIMS3, RIN1, RIOX2, RIPPLY3, RIT2, RNF112, RNF122, RNF125, RNF145, RNF157, RNFT2, ROBO1, ROBO2, RPH3A, RPS6KA2, RRAD, RRAS, RTL1, RTL5, RTL9, RTN1, RTN2, RUNX1, RXRA, RYR3, S100A4, S100B, S1PR1, S1PR2, S1PR3, SACK1H, SALL1, SALL2, SAMD1, SAMD11, SAMD13, SAMD15, SAMD9, SAP30, SAPCD2, SARAF, SATB1, SAXO2, SCARB1, SCARB2, SCG2, SCGN, SCML4, SCN2A, SCN3A, SCN5A, SCN7A, SCN9A, SCRG1, SCUBE1, SCUBE3, SDC1, SDCCAG8, SEC24D, SEL1L3, SELENOW, SELPLG, SEMA3F, SEMA3G, SEMA4C, SEMA4F, SEMA5B, SEMA6A, SEPTIN3, SERAC1, SERF1B, SERINC5, SERP2, SERPINE1, SERPINF1, SERTAD4, SERTM2, SESN2, SESN3, SEZ6L, SFRP1, SFT2D2, SFXN3, SGCD, SGCG, SGK2, SGSM3, SGTB, SH2B2, SH2D3C, SH2D5, SH2D6, SH3BGRL, SH3BGRL2, SH3BGRL3, SH3BP5, SH3PXD2B, SHANK3, SHC1, SHC2, SHC4, SHE, SHF, SHFL, SHISA7, SHKBP1, SHOX2, SHROOM1, SHROOM3, SIMC1, SIPA1L1, SIPA1L2, SIX2, SIX5, SIX6, SLAMF9, SLC10A4, SLC12A9, SLC13A3, SLC13A4, SLC16A14, SLC16A2, SLC17A2, SLC17A3, SLC18A1, SLC18A3, SLC19A1, SLC1A1, SLC1A5, SLC23A1, SLC25A1, SLC25A29, SLC26A1, SLC27A3, SLC27A6, SLC28A3, SLC29A3, SLC2A10, SLC2A4RG, SLC30A3, SLC35D2, SLC35D3, SLC35D4, SLC35E2B, SLC35F1, SLC35F3, SLC38A5, SLC39A10, SLC39A6, SLC43A2, SLC44A1, SLC44A5, SLC45A1, SLC45A2, SLC5A2, SLC5A5, SLC66A3, SLC6A11, SLC6A15, SLC6A2, SLC6A9, SLC7A10, SLC7A14, SLC7A2, SLC7A5, SLC8A1, SLC8A2, SLC8A3, SLC9A5, SLC9B1, SLC9B2, SLCO1A2, SLCO1C1, SLCO2B1, SLCO4A1, SLFN12, SLFN5, SLITRK6, SMAD3, SMAD9, SMARCC1, SMCO3, SMIM10L2A, SMIM18, SMIM32, SMOC2, SMOX, SMPD3, SMTN, SMYD1, SNAI1, SNAI2, SNTB1, SNTG2, SNX22, SNX29, SNX32, SNX33, SOHLH2, SORBS1, SORBS2, SORCS1, SOSTDC1, SOX2, SOX4, SOX7, SP110, SP6, SPAG6, SPATA2L, SPATA33, SPATA4, SPATA6L, SPINDOC, SPINK9, SPMAP2L, SPMIP8, SPOCD1, SPOCK1, SPOCK3, SPON2, SPOPL, SPRED1, SPRED3, SPRY1, SPTSSB, SQSTM1, SRC, SRGAP1, SRGAP3, SRMS, SRPX, SRRM4, SRSF12, SSBP2, SSBP4, SSC5D, SSTR2, ST3GAL6, ST6GAL1, ST6GAL2, ST6GALNAC2, ST6GALNAC5, ST6GALNAC6, ST8SIA2, STAC, STAG3, STARD13, STIMATE-MUSTN1, STMN1, STMN2, STMN4, STON1, STON2, STOX1, STUM, STX1A, STX2, STX6, STXBP5, SULT1C4, SUMF2, SV2C, SVIL, SVOP, SWT1, SYCP2L, SYDE1, SYN1, SYNE2, SYNPO2L, SYNPR, SYT1, SYT11, SYT14, SYT16, SYT5, SYT9, SYTL1, TAC1, TAF1A, TAFA4, TAFA5, TAGLN, TAGLN3, TAMALIN, TANC2, TBC1D16, TBL1X, TBL1XR1, TBX19, TBX20, TBXA2R, TCAF1, TCEAL2, TCEANC, TCFL5, TDRD10, TDRD5, TDRKH, TEAD2, TEKT2, TEKT3, TENM3, TENM4, TENT5A, TES, TESMIN, TFAP2B, TFDP2, TFE3, TGFB1I1, TGFB2, TGFB3, TGFBI, TGFBR2, TGIF1, TGIF2, TGIF2LX, TGM2, THAP8, THBS1, THBS3, THEMIS2, THSD1, THSD7A, THSD7B, THUMPD2, TIGD2, TIMP2, TINCR, TIPE1, TIPE3, TLCD3A, TLE1, TLE4, TLL2, TLR1, TLR6, TLR7, TM4SF1, TMCC3, TMED8, TMEFF1, TMEFF2, TMEM100, TMEM108, TMEM121, TMEM121B, TMEM130, TMEM150A, TMEM154, TMEM169, TMEM17, TMEM179, TMEM200B, TMEM200C, TMEM204, TMEM215, TMEM229A, TMEM233, TMEM278, TMEM45A, TMEM54, TMEM87B, TMEM91, TMEM98, TMIE, TMIGD2, TMOD2, TMSB10, TMSB15A, TMSB15B, TMTC2, TNFAIP6, TNFAIP8, TNFRSF19, TNFRSF21, TNFRSF25, TNFSF12, TNFSF9, TNK1, TNR, TNRC18, TNS3, TOX, TOX2, TP53, TP53I11, TP53INP1, TPBGL, TPM2, TPM4, TPPP, TRAF1, TRAF3, TRAF3IP3, TRAF5, TRAM2, TRANK1, TREH, TRERF1, TRIL, TRIM21, TRIM3, TRIM36, TRIM46, TRIM54, TRIM59, TRIM65, TRIM9, TRIP6, TRMT112, TRNAU1AP, TRO, TRPC5, TRPM3, TRPS1, TSC22D1, TSC22D3, TSHZ2, TSHZ3, TSLIG3C, TSPAN18, TSPAN19, TSPAN2, TSPEAR, TSPYL2, TTC28, TTC39C, TTC9B, TTLL1, TTN, TTYH2, TTYH3, TUBA1A, TUBA1C, TUBB6, TUBB8, TULP2, TXNDC16, TYRO3, TYRP1, UACA, UBALD1, UBE2H, UBE3D, UBN1, UBTD1, UCHL1, UCN, UHRF1, ULBP1, ULK2, UNC13A, UNC5C, UNC5D, USH2A, USP11, USP18, USP27X, USP3, USP44, UTRN, VAMP4, VANGL2, VASH1, VASH2, VASN, VAT1L, VEGFD, VILL, VIM, VIP, VLDLR, VMAC, VPS37B, VPS37D, VSTM4, VSTM5, VWA1, VWA5A, VWA5B2, VWC2L, VWCE, WASF1, WBP1, WBP1L, WDR19, WDR5B, WDR86, WEE1, WIPF1, WTIP, XG, XKR4, XKR5, YEATS2, YIPF1, YJEFN3, YPEL1, YPEL2, YPEL3, YPEL5, ZAR1, ZBBX, ZBED8, ZBTB24, ZBTB8A, ZC3H12B, ZCCHC12, ZCCHC18, ZDHHC11B, ZDHHC14, ZDHHC2, ZEB2, ZFP14, ZFP2, ZFP36, ZFP69, ZFP69B, ZFP90, ZFTA, ZFTRAF1, ZFYVE26, ZHX2, ZIC1, ZIC4, ZNF117, ZNF121, ZNF124, ZNF134, ZNF140, ZNF157, ZNF184, ZNF214, ZNF221, ZNF232, ZNF25, ZNF26, ZNF266, ZNF296, ZNF300, ZNF333, ZNF362, ZNF398, ZNF416, ZNF454, ZNF467, ZNF501, ZNF510, ZNF521, ZNF528, ZNF541, ZNF549, ZNF558, ZNF577, ZNF578, ZNF579, ZNF583, ZNF606, ZNF608, ZNF610, ZNF618, ZNF630, ZNF660, ZNF665, ZNF670, ZNF704, ZNF711, ZNF713, ZNF718, ZNF727, ZNF74, ZNF750, ZNF761, ZNF773, ZNF792, ZNF804A, ZNF821, ZNF841, ZNF850, ZNF880, ZNF891, ZSCAN16, ZSCAN18, ZSCAN2, ZSWIM4, ZXDA, ZYG11A, ZYX
